Paper: PMC9953082
Gene lists read by software from the paper's tables and supplementary files (Rummagene). Names were converted to human gene symbols, whatever the organism studied; row order is not kept.

Column: biomedicines-11-00342.nxml--Gene
Caption: normal tissues, we further narrowed down the targets to 16 candidates as shown in **Table 2**  List of targets and their expression in LIHCYAP1AURKAFGREGFRHGFR, METYES1PLZF, ZBTB16DCUN1D1ASV, SRC1PRKCAMDM2FOSCBLFYNJUNEPS15
Genes (13): AURKA, CBL, DCUN1D1, EGFR, EPS15, FGR, FOS, FYN, JUN, MDM2, PRKCA, YAP1, YES1
